Paper: PMC3193372
Gene lists read by software from the paper's tables and supplementary files (Rummagene). Names were converted to human gene symbols, whatever the organism studied; row order is not kept.

Column: acel0010-0686-SD2.xls-Table_S1-Unnamed_9
Caption: old age according to the analysis of stage 1 (P < 1 × 10−4, **Table S1**)
Genes (39): SMAD3 SOX5 NFATC2 SIPA1L2 MMUT AJAP1 PYDC2 KCNMA1 CXCL12 RBPMS GRWD1 CYP2C9 MNDA SSBP3 SLC39A10 NRXN3 CCDC50 HHIP KLF10 KLF7 POU5F1B MED17 MMP20 KYNU METTL4 AZIN1 SYK TOMM40 DOK6 LRIG3 ANKUB1 RB1CC1 TRIM71 RHOBTB2 IGSF21 BUD31 HECW1 KCNK9 SLC25A4

Column: acel0010-0686-SD2.xls-Table_S1-Unnamed_11
Caption: old age according to the analysis of stage 1 (P < 1 × 10−4, **Table S1**)
Genes (25): NXPH1 COL22A1 ACTL8 GYPA HELT KLF10 ALKAL1 CPO ATP23 CCDC50 OR6N2 PTCHD4 KCNG1 DISC1 SMAD6 CHMP1B CTXN3 LRATD2 CYP2C19 MRPL37 PEBP4 BKGD ODF1 CNOT10 LRP1B

Column: acel0010-0686-SD2.xls-Table_S4-Unnamed_9
Caption: old age according to the analysis of stage 1 (P < 1 × 10−4, **Table S1**)
Genes (319): ARSB PPARGC1A AHR GSTM3 IL19 PPP1R3A TNK1 GRIN3A RBM46 CR1 UCP2 CHRNB2 NDUFS4 SOAT1 MYH13 SIRT1 ATXN1 AHCYL1 CAND1 ABCC9 UBE2I DYRK1A KIF11 CYYR1 HMGCR INPPL1 TRPC4AP MAGI2 ITGA2B COX15 A2M CLU BLMH TNMD TCF7L2 BCL2 PTEN CR1L TNFRSF1B GLP1R APOC4 MARCHF5 GSTM4 PDCD11 HSPA1L PGBD1 NGB GSTP1 SST CCL2 LTA GSTO2 CHAT PON2 PRND SORL1 PCK1 MTHFD1L ARID4A NDUFA6 NOTCH4 GSTO1 KLC1 RPAP3 YWHAZ RPS6KA2 SORCS2 HMOX1 PPARG SEMA4A DPYS AGT IL1A TOMM40 EIF2AK2 NR1H2 TAP2 ESR1 IL6 BACE2 B2M C19orf38 VCL TFCP2 NECTIN2 APBB2 F13A1 ZSCAN31 ABCG4 MLLT3 ZSCAN26 KANSL1 ABCA12 PCDH11X SLC44A1 PF4 ERCC2 WRN MMP9 FCER1G GSK3B CDK5 IGF1R CYP19A1 PON3 GOLM1 CECR2 IL1RN WHRN NFKBIA CYP27C1 NGFR CH25H COMT ANK3 BACE1 AGER CHRNA2 ABCA1 MME PPP3CB NTRK1 CHRM1 GAB2 PRNP LRP8 CD33 CALHM2 GKAP1 THRA MMP12 PRUNE2 EED TANK PTGS2 NTRK2 LRP1 CHRNA7 ACAN PICALM NCSTN HPSE2 COL11A1 PDE3B HACD1 OLIG1 LSS SLK PAPLN TFAM PLG PAH LRAT EFNA5 APOC1 PPARD LIPA COPA FAS TMED8 NOS1 TLR4 KCNJ6 HTRA1 FLRT2 CDK1 TMEM63C SLC2A2 CCDC146 DLD DAPK1 ADAM10 VPS26A APBA1 NKAPL HFE CYP39A1 ADAR CST3 IL33 MINPP1 SAMSN1 CRHBP GC TEX12 HTR2A CDKN2A MBL2 OARD1 CACNB2 GSTZ1 PRKAA1 CHRNB4 ZBP1 MC2R CALHM1 CAV3 SERPINA3 CSK LIPF GOT1 TLL2 LMNA LRP6 TACR2 ADAM12 CALHM3 COX10 RXRA NPC1 TF MTR SMARCA2 HMMR POMT2 CLPTM1 HEATR4 KLF12 SCD DLST KIF18B NHLH1 FBXL17 SCNN1A GTF2A1L SOS2 EXOC3L2 APOE GRIN2B ABCC8 NAP1L3 TRAK2 LIPC LDLR PIN1 IGF1 ECE1 TTR FYN RXRG IL1B PPIL2 BCAM MAPT COG2 FOXO3 MTHFR ICAM1 TSTD1 NGF NEURL1 USP35 BAG3 BCHE CHD4 HMGCS2 PZP PITRM1 TAPBPL NEUROD1 SUCLA2 SYNE2 RNF214 NDUFA8 PSEN1 DRD3 ACSL4 SYN1 CST4 NQO1 CYP2C8 PSMB9 NOS3 CTNNA3 OLIG2 GRN POMT1 CETP SNAPC1 INSR PLA2G4A TARDBP TSPAN15 CAT GAPDH DNM2 MAPK8IP1 IREB2 POU2F1 EFEMP1 NEDD9 NCAPD2 IDE FDPS UBD ACE NRG1 THYN1 RTN3 CYP46A1 COL25A1 PRKAB2 DNMBP LPA TGM4 MINDY2 SERPINE1 PNP NECTIN3 IL10 ISCA2 PON1 SORCS3 KLF5 SLC11A2 HNF4A KCNH6 SLC27A2 ACTA2

Column: acel0010-0686-SD2.xls-Table_S4-Unnamed_11
Caption: old age according to the analysis of stage 1 (P < 1 × 10−4, **Table S1**)
Genes (99): MMP3 HERPUD1 APOE PCDH11X FAS LIPC RANBP6 RTP4 XRCC3 CHRNB2 SLC24A2 PKLR TNFRSF1A SORL1 SC5D TOMM40 HINFP LHCGR CSRNP2 EPCIP BIN1 ABTB2 MARCHF5 ACE HIF1A TRAF3IP2 ANKRD31 MED24 APP EFNA5 ANK3 CAMK2G UBQLN1 NCSTN DMRT2 BCAM CST3 SERPINA5 CH25H DSG2 IL18 PICALM CXCL1 LRAT COG2 PZP VPS26C TRIM56 CRY2 HTR2A GPR149 GRIP1 SEL1L STAMBPL1 TACR2 NUMB CSF1 ABCA1 IDE PCED1B TMEM95 EPHX2 AQP9 NPVF BLOC1S3 MAPKAPK2 HSPA13 TMEM63C HK1 FAM171A2 PCK1 PABPC5 FGG DNAJC12 PON1 MAS1L PGBD1 CST9 BDNF MEX3A UBE2Q1 ATP8B4 CTCFL CYB561 DKK1 SMARCA4 PTGS2 OLIG2 IL10 TMED1 KLF5 IGF1 F11R CNTF ABCC2 ASIC2 APOC2 DLGAP1 LMNA
